Gene lists read by software from the paper's tables and supplementary files (Rummagene). Names were converted to human gene symbols, whatever the organism studied; row order is not kept.

Genes (12): GAPDH, ABCB4, SULT2A1, ABCC2, ABCC1, ABCG2, GSTM3, HPRT1, SULT2B1, ABCB1, B2M, ABCC3
Column: v1.xml-Table_1-Gene_Symbol

Paper: PMC3208783
